Paper: PMC13802819
Gene lists read by software from the paper's tables and supplementary files (Rummagene). Names were converted to human gene symbols, whatever the organism studied; row order is not kept.

Column: v1.xml-Table_1-Gene
Genes (8): BCHE ESM1 HAS2 KDR NOSTRIN PECAM1 SLC6A4 VCAM1
